Paper: PMC3581583
Source: Rummagene, which extracts columns of genes from supplementary tables. Genes are given as human symbols even where the study used another organism, and not in the table's order.

Column: pone.0057160.s002.xls-gili__sept2011_chemo_vs_C_2FC_1-Unnamed_2
Caption: control, as well as other key molecules such as VEGF-A, MMP2, TGF-b1 and SIRT5 (**Table S2**)  Comparative whole genome expression microarray. HAG cell line treated with 20 mM NA compared to vehicle-treated cells.(XLS)  Click here for additional data file
Genes (644): COL4A2 GPRC5B USE1 PLAC8 HMGCR LXN SFRP1 RELN ADAM19 PGF CALB2 NUPR1 GSDMB LOX SHC1 REEP1 AP1M2 ULBP1 CPT1A CHUK TNC ADCY7 DYNC2I1 CKB LSS PDGFRL HIVEP1 ITGBL1 SLC9A2 ZDHHC14 ANPEP GPNMB MR1 INSIG1 EFNB2 EPHB1 IVNS1ABP C3AR1 FZD2 BRI3BP SCD BDH2 CLMP GULP1 ANKRD28 SCEL SIRPA WHAMM GNA15 MANSC1 S100A2 TFB1M ACTMAP IQCJ ANKRD20A1 TMPRSS15 GPR162 SQOR KCNQ5 ATP9A PDGFB ASRGL1 LZTS2 GDA ADAM23 GSTM4 QPRT DSC2 SCRN2 ASPSCR1 COL4A1 AP1S3 MAML3 SLC22A3 SLC16A13 SPTBN2 SAT1 RBMS3 DGKD LOXL4 DENND2D HERC6 TSPAN1 LCP1 SOCS2 DNASE2 C1RL ATXN1 C1QTNF1 DENND3 DUSP16 TSPAN7 PIGW DKK2 ZC3H12C CLCN6 EEFSEC MGST2 PXDC1 HSD17B7 SLFN5 PSAT1 ADGRG1 ROBO4 NTN4 ACY1 SLC50A1 SQLE TCN2 CXorf38 VLDLR RNF182 TRIB2 PCOLCE SLC2A1 H1-1 UGT2B17 PDZD2 SEMA3A CLK4 PLA2R1 NADK2 PRICKLE2 HOXB9 TSC22D3 MLKL EFEMP2 PARP8 ATP8B1 TMEM156 UPP1 ADGRF1 HFM1 SLC22A15 BMP6 TMEM92 SH2D2A PFKFB4 SIRPD DDX19B HSD17B2 SAMD12 MAML2 CTSZ AOX1 PTP4A3 PYROXD2 ADAM8 RHOBTB3 SESN3 SUCLG2 KCNN4 C6orf141 F2RL2 TGFBI MMP2 RAD54L CLEC11A TRANK1 MBNL3 SOHLH2 FHL3 ZBTB20 STAT5A CCDC186 PPP4R2 SH3RF3 FBXO32 DAB2 FDPS SIGLEC15 CDA WNT5A CD109 KRTAP2-2 AGTR1 MAP3K7CL RABIF FBLIM1 H1-0 RAB13 MVK TUBE1 GALNT3 ERAP2 HYI CPNE7 PPP1R13L BAZ2B HECW2 KRT80 SCARB1 GBP3 FAM131C ZMAT1 SMAD1 FSTL3 POLR2L ATOSA STC2 TBC1D8B MKS1 LRRC17 FHIT FAM162A PTPRB RALGPS2 NLRP3 CHD6 FEZ1 SLC25A30 ASNS SRGAP1 LRP1 CTSS CD82 EPS8L2 SLC7A11 ENO3 NLRP1 WTAP PTPN7 FDFT1 NELL2 OSCAR TNFRSF11B QTGAL ARHGEF6 ERG28 PHACTR1 PYY TNFAIP2 RGCC WNT7B FERMT3 CLEC2B INSC P2RY6 EPB41L5 PRDX5 ARG2 ST8SIA1 KDELR3 LTBP3 IL31RA MSLN RFLNB RBAK ARMCX4 POLN PPP3R1 RASSF4 TMOD1 YPEL2 H1-3 CXCR4 DHCR7 MORN4 KCTD14 TRIB3 ZEB2 CPA4 NRIP1 CADM1 PC ETNK2 NNMT DENND11 ITGAV SEMA3E SLC9A7 DOK4 SATB1 PABIR1 SH3TC2 NCALD TAP1 AJAP1 LRMDA NALCN ADM MCM10 ERV3-1 FMN1 MCAM DDIT3 FGFBP1 HLA-C MME PRKAR2B PSD4 ZNF670 MAPK13 NDRG1 BANF1 ASPHD2 SEMA6B NAGS THBD STARD4 ABI3 ELF4 PCYT2 CHML ARSG LEMD1 RTN2 TPD52L1 LIMS1 HTR1D HAX1 CSF1 UNC13D CAP2 CFAP54 ZNF25 DNAJB1 MMAB SLC4A7 TNS1 DLG4 HSPA1A NXF1 PLLP GRB10 GAB2 ME1 PXDN TRIM55 ACSL4 MAMDC2 PROS1 ELAPOR2 DEPP1 STAP2 BTN3A3 DNMT3B DHFR2 SEC14L1 CACNB1 SPATA20 WNK4 IGFBP6 HMGCS1 OR5K1 SLPI NCAM1 MAP4K2 PHKB FASN HELB CD40 CLDN16 TSPAN18 WNT7A ARID4A DYSF SERPINA1 ARHGAP18 DOCK9 GLT8D2 COL6A2 TBL1X UBA7 USF1 SLC39A10 TM4SF18 STK17A SLC6A15 SIRT5 TMEM71 SHANK2 EDNRA RABGGTA INHBA SACK1A HDAC9 LIFR FEN1 PHF11 ICAM1 STOX1 GLYATL1 TSPAN15 JARID2 PPDPF LY75 TNNT1 LYRM1 PRKCH VEGFA BTN3A2 PRUNE2 PPM1K KRT7 TNS3 CLSPN KRTAP2-1 RIMS1 EHD4 LIF H2AC14 TLR3 MYLK NXN ZMYND8 PLPP2 IL7R NOG ARHGEF17 WIPI1 SRPX2 ZNF33A SPON1 UCP2 ID1 SNRPN IDH2 DNHD1 BAIAP2L1 TOM1L1 APCDD1L DUSP22 WARS1 PLAG1 TIMP4 CDK18 APOL6 SLCO1B1 CHRNA5 PLCB4 MFAP2 IL7 PNPLA3 PADI1 FADS2 SNCA PLXNA4 HS6ST1 TMOD2 LPXN HDAC5 AIG1 MEF2C RCBTB2 MLPH SERPINH1 PAPPA2 ID3 MTHFR ACVRL1 BTN3A1 ARHGAP45 THRB IL1B CHRNB1 SC5D KIRREL3 SNX33 DENND2B FNBP1L CCBE1 AGXT2 HLA-B TMEM144 P3H2 TRAF3IP2 BAMBI SYT9 TIMM10B ECHDC2 HSPA1B EML2 IL1A P2RX4 SERPINB1 VAMP8 CD24 PYCR1 ACER3 ITGAX DKK3 ANKRD1 H4C14 MVB12A CDH5 LAPTM5 AMPD3 ACSS2 CD163L1 LRRN4 SH2D5 CACNA2D3 ACSL5 EFR3B CARD11 PLCG2 CABLES1 CHAC1 NUAK1 EEF2KMT ADM2 INHBE IFIH1 TMEM268 ALS2CL PRDM1 F11R DOCK6 CEP19 STAT6 NLRP10 DENND1B SERINC2 ANKRD29 GPR160 ADAMTS6 SLIT2 GPR176 MBNL2 ANK2 PRORP GAA PARP14 APLN SPP1 VPS53 PTPN22 FMNL1 STXBP2 CTSD IQCK P2RX5 CYP11A1 PPARG CHAF1B CLSTN3 MCTP1 MACF1 ANKRD30B GPT2 TSNARE1 DNER IL17RE FN1 ARL4D CLU TCP11L2 ACP6 ADSS1 SLC16A6 RNASEH2C SLC14A1 KITLG DGKH GMFG ZHX2 TMC6 GABRQ XKR3 PDE2A TLE4 SIRPB1 SMC1A AMY2B TMEM255A IFITM1 PADI3 KLHL24 GAS6 PDGFA PDE1C MSMO1 SLAMF7 CASP1 FAR2 KRT81 RUNX2 NAPEPLD JMY SYT1 SLCO1B3-SLCO1B7 RTN1 CCNB1IP1 ST6GAL1 ITGA5 PHYKPL TMEM158 TMEM204 RGS14 BHLHE40 CFAP263 WSB1 TM2D2 PARP3 RNF144B HBP1 TPM1 USP16 HILPDA ERBIN ARHGAP40 SCARF1 KDM5B SLC8B1 PLPP3 L3MBTL3 IL1RAPL1 HSPA4L ARMH4 ALOX5AP CACHD1 ME3 DDIT4 TMEM154 SCHIP1 AKR1B1 CBS VAT1 XDH SDC2 MGAT4A RPS15A CILK1 GABARAPL1 PCK2 SPARC NEDD4 DCXR SLX9 SLC43A1 CRISPLD1 CTHRC1 CCDC80 SLC37A2 SPAG4 PDK1 FANCB HEY1 CTH FAM111B TCEA3 PIK3AP1 AKAP12
